Paper: PMC7782073
Source: Rummagene, which extracts columns of genes from supplementary tables. Genes are given as human symbols even where the study used another organism, and not in the table's order.

Column: MOL2-15-67-s001.docx-0-POINT_MUTATIONS
Caption: 54 genes in 2015, and it has been expanded to include 73 genes (Table **S1**)  Fig. S1. Kaplan Meier survival curves for OS. Table S1. 54‐ to 73‐gene panels (Guardant, Inc.) Table S2. Alterations in gynecologic patients undergoing ctDNA testing (N = 105 patients)*. Table S3. Patient‐level DNA alterations and therapy in patients who received treatment after ctDNA (N = 85 patients)  Click here for additional data file
Genes (14): MET, ERBB2, GNA11, PIK3CA, RB1, NOTCH1, AR, HRAS, CDH1, ABL1, TP53, FGFR1, SMO, JAK3

Column: MOL2-15-67-s001.docx-0-POINT_MUTATIONS_1
Genes (14): MLH1, IDH1, AKT1, FGFR2, RET, KDR, GNAQ, CSF1R, PTEN, SRC, NPM1, VHL, ATM, ERBB4

Column: MOL2-15-67-s001.docx-0-POINT_MUTATIONS_2
Genes (13): KIT, SMAD4, ALK, BRAF, NRAS, STK11, CTNNB1, MPL, GNAS, IDH2, FGFR3, PTPN11, EZH2

Column: MOL2-15-67-s001.docx-0-POINT_MUTATIONS_3
Genes (13): PDGFRA, APC, HNF1A, FLT3, TERT, KRAS, FBXW7, PROC, SMARCB1, MYC, CDKN2A, EGFR, JAK2

Column: MOL2-15-67-s001.docx-1-POINT_MUTATIONS
Genes (17): ERBB2, FGFR1, JAK3, MAP2K2, ROS1, MYC, STK11, RET, GNA11, CCNE1, NPM1, AKT1, CDKN2A, AKR7A2, PIK3CA, BRCA1, HRAS

Column: MOL2-15-67-s001.docx-1-POINT_MUTATIONS_1
Genes (17): ALK, RHEB, MET, IDH1, CDKN2B, PTEN, NF1, CDH1, SMAD4, KIT, NRAS, GNAQ, TERT, ESR1, BRCA2, ARID1A, FGFR2

Column: MOL2-15-67-s001.docx-1-POINT_MUTATIONS_2
Genes (16): IDH2, MLH1, TP53, CDK4, ATM, CTNNB1, PTPN11, NFE2L2, FGFR3, GNAS, SMO, EZH2, RHOA, APC, KRAS, NTRK1

Column: MOL2-15-67-s001.docx-1-POINT_MUTATIONS_3
Genes (16): HNF1A, AR, PDGFRA, JAK2, CDK6, VHL, MAP2K1, MPL, NOTCH1, SRC, EGFR, FBXW7, RAF1, BRAF, RIT1, GATA3

Column: MOL2-15-67-s001.docx-1-AMPLIFICATIONS
Genes (16): PIK3CA, MYC, RAF1, KRAS, EGFR, CDK6, FGFR2, ERBB2, MET, PDGFRA, FGFR1, CCNE1, CDK4, AR, BRAF, KIT

Column: MOL2-15-67-s001.docx-2-POINT_MUTATIONS
Genes (18): JAK3, NPM1, BRCA1, ARAF, RIT1, CCNE1, TSC1, PIK3CA, ERBB2, AKT1, SRC, HRAS, FGFR1, GNA11, RB1, CDKN2A, MYC, MAP2K2

Column: MOL2-15-67-s001.docx-2-POINT_MUTATIONS_1
Genes (14): STK11, CDH1, IDH1, VHL, BRCA2, ESR1, KIT, NF1, CDKN2B, PTEN, ARID1A, GNAQ, MET, NRAS

Column: MOL2-15-67-s001.docx-2-POINT_MUTATIONS_2
Genes (15): CTNNB1, SMAD4, MLH1, NFE2L2, CDK4, CCND1, KRAS, RHEB, EZH2, GNAS, TERT, ATM, PTPN11, APC, IDH2

Column: MOL2-15-67-s001.docx-2-POINT_MUTATIONS_3
Genes (17): TP53, RAF1, RHOA, NOTCH1, MAP2K1, PDGFRA, JAK2, AR, CCND2, MPL, CDK6, BRAF, GATA3, FBXW7, HNF1A, SMO, EGFR

Column: MOL2-15-67-s001.docx-2-AMPLIFICATIONS
Genes (18): CDK6, MYC, RAF1, FGFR2, CDK4, KRAS, ERBB2, CCND1, CCND2, KIT, CCNE1, MET, EGFR, PIK3CA, PDGFRA, FGFR1, BRAF, AR

Column: MOL2-15-67-s001.docx-2-FUSIONS; MOL2-15-67-s001.docx-3-FUSIONS
Genes (6): RET, ROS1, FGFR2, ALK, FGFR3, NTRK1

Column: MOL2-15-67-s001.docx-3-POINT_MUTATIONS
Genes (19): GNA11, HRAS, MLH1, AKT1, NRAS, CCNE1, RB1, MAP2K2, CDKN2A, VHL, BRCA1, JAK3, STK11, NF1, ERBB2, FGFR1, ARAF, RIT1, PIK3CA

Column: MOL2-15-67-s001.docx-3-POINT_MUTATIONS_1
Genes (18): MAPK1, ROS1, IDH1, NTRK1, CTNNB1, KIT, PTEN, ARID1A, BRCA2, TERT, ESR1, ALK, CDH1, RET, MPL, FGFR2, NFE2L2, GNAQ

Column: MOL2-15-67-s001.docx-3-POINT_MUTATIONS_2
Genes (18): FGFR3, PTPN11, CDK4, IDH2, ATM, NTRK3, EZH2, GNAS, CCND1, RHEB, SMAD4, MAPK3, APC, DDR2, NOTCH1, MTOR, TP53, KRAS

Column: MOL2-15-67-s001.docx-3-POINT_MUTATIONS_3
Genes (18): CDK6, HNF1A, CCND2, PDGFRA, GATA3, RAF1, RHOA, FBXW7, JAK2, NPM1, BRAF, MET, AR, SMO, TSC1, MAP2K1, EGFR, MYC

Column: MOL2-15-67-s001.docx-3-AMPLIFICATIONS
Genes (17): KIT, PIK3CA, MET, CCND1, CDK6, CCNE1, FGFR1, EGFR, PDGFRA, MYC, AR, BRAF, RAF1, KRAS, ERBB2, CDK4, FGFR2

Column: MOL2-15-67-s001.docx-3-INDELS
Genes (11): PDGFRA, MTOR, GATA3, RB1, BRCA2, MET, TSC1, STK11, CDKN2A, ATM, APC

Column: MOL2-15-67-s001.docx-3-INDELS_1
Genes (11): BRCA1, VHL, PTEN, KIT, ARID1A, NF1, EGFR, MLH1, CDH1, SMAD4, TP53

Column: MOL2-15-67-s001.docx-4-Unnamed_0
Genes (37): ARID1A, FGFR2, BRCA2, BRAF, KIT, ERBB2, RB1, TP53, MYC, FBXW7, CCND1, CDK4, MET, BRCA1, KRAS, FGFR1, NRAS, VHL, RAF1, CCNE1, NF1, CCND2, AKT1, CTNNB1, AR, TERT, EGFR, CDKN2A, APC, PDGFRA, IDH2, NOTCH1, EZH2, CDK6, PTEN, PIK3CA, ATM
